Paper: PMC12629800
Gene lists read by software from the paper's tables and supplementary files (Rummagene). Names were converted to human gene symbols, whatever the organism studied; row order is not kept.

Column: mmc1.pdf-0-WP_FERROPTOSIS; mmc2.pdf-34-WP_FERROPTOSIS
Genes (6): GSS, CYBB, NCOA4, SLC11A2, TFRC, ATG5

Column: mmc1.pdf-0-ACSL1; mmc2.pdf-34-ACSL1
Genes (6): NOX1, SLC1A5, ATG7, DPP4, HMGCR, TP53

Column: mmc1.pdf-0-ACSL3; mmc2.pdf-34-ACSL3
Genes (6): SLC38A1, NOX4, TXNRD1, BACH1, HMOX1, FDFT1

Column: mmc1.pdf-0-ACSL4; mmc2.pdf-34-ACSL4
Genes (6): SLC39A14, HSPB1, VDAC2, PCBP1, FTH1, CBS

Column: mmc1.pdf-0-ACSL5; mmc2.pdf-34-ACSL5
Genes (6): IREB2, VDAC3, PCBP2, SLC39A8, CHMP5, FTL

Column: mmc1.pdf-0-ACSL6; mmc2.pdf-34-ACSL6
Genes (5): SLC3A2, LPCAT3, CHMP6, FTMT, PHKG2

Column: mmc1.pdf-0-AIFM2; mmc2.pdf-34-AIFM2
Genes (5): CISD1, MAP1LC3A, GCH1, POR, SLC40A1

Column: mmc1.pdf-0-AKR1C1; mmc2.pdf-34-AKR1C1
Genes (5): PRNP, COQ2, MAP1LC3B, GCLC, SLC7A11

Column: mmc1.pdf-0-AKR1C2; mmc2.pdf-34-AKR1C2
Genes (5): GCLM, MAP1LC3C, CP, SAT1, STEAP3

Column: mmc1.pdf-1-Genes; mmc2.pdf-35-Genes
Genes (21): KLRF1, CCL5, FOXP3, ME1, FCGR3B, CXCL5, ALPL, ADRM1, FUCA1, MPZL1, MEF2C, KDM6B, HLA-E, BCL11A, CD79B, MGAM, TNFRSF17, LILRA4, GLDC, CETN3, CCL7

Column: mmc1.pdf-1-Unnamed_0; mmc2.pdf-35-Unnamed_0
Genes (18): CLEC4C, BST1, IDO1, HSD17B11, KLRC1, NKG7, MICAL3, CSE1L, CYBB, BTLA, CD163, MMP9, MS4A4A, MME, GNG7, BLK, AHSA1, CD27

Column: mmc1.pdf-1-Unnamed_1; mmc2.pdf-35-Unnamed_1
Genes (19): CD93, C1GALT1C1, DNASE2B, MSR1, FCRL3, HLA-DOB, GEMIN6, LGMN, EVI2B, IL5, PLD4, CD274, PIK3IP1, BLNK, MS4A1, CD68, FPR1, PDE4B, LAG3

Column: mmc1.pdf-1-Unnamed_2; mmc2.pdf-35-Unnamed_2
Genes (18): CD276, PHEX, CD84, CEACAM3, MNDA, NKG7, BANK1, OSBPL10, CCR9, GNLY, S100A12, EMP1, FPR2, PTRH2, PCOLCE2, CCT6B, CTLA4, HS3ST2

Column: mmc1.pdf-1-Unnamed_3; mmc2.pdf-35-Unnamed_3
Genes (18): PTGDS, IL3RA, TM4SF19, CD19, MEGF9, GPT2, CD37, PNOC, CREB5, CHI3L1, IL32, SIGLEC5, G0S2, TIMM13, CD8A, PDCD1LG2, CD79A, FDX1

Column: mmc1.pdf-1-Unnamed_4; mmc2.pdf-35-Unnamed_4
Genes (17): GZMA, CD72, FN1, RAI14, SELL, SLC22A4, PTCRA, GPR15, CHIT1, QRSL1, GPNMB, CRISPLD2, PSMB10, RALGPS2, CMKLR1, CD3D, ZAP70

Column: mmc1.pdf-1-Unnamed_5; mmc2.pdf-35-Unnamed_5
Genes (16): COCH, CLEC5A, SCARB2, GZMH, FCRL1, GM2A, IRF8, CXCL9, STAT1, NLRP12, CD3E, IL4, SLC25A37, CSF3R, SCN3A, HPSE

Column: mmc1.pdf-1-Unnamed_6; mmc2.pdf-35-Unnamed_6
Genes (16): HVCN1, GZMK, PADI4, CXCR6, SCG5, APOE, GPC4, TIGIT, IRF7, CR2, CYP4F3, SLC15A2, CXCR2, TECPR2, CD3G, COL8A2

Column: mmc1.pdf-1-Unnamed_7; mmc2.pdf-35-Unnamed_7
Genes (16): SPIB, CD69, HLA-DQA1, ATG7, DYSF, ABCB4, TNFRSF10C, DTNB, IL2RB, GZMB, KCNJ15, ANOS1, SGMS1, IGL, COLEC12, TRANK1

Column: mmc1.pdf-1-Unnamed_8; mmc2.pdf-35-Unnamed_8
Genes (12): LILRB2, SULT1C2, TCL1A, CXCR3, BACH2, CD8A, MARCO, BCAT1, LCK, FCAR, FCRL2, CTSK

Column: mmc1.pdf-2-HLA-A; mmc2.pdf-36-HLA-A
Genes (21): LAG3, AQP3, NFATC3, ICOSLG, MX1, SRSF10, HPGD, ABCC4, SLAMF1, CD58, GPR146, PDCD1LG2, XCL1, ICOS, DUSP4, FOXP1, PRG2, S1PR5, KIR3DL2, GZMA, ANP32B

Column: mmc1.pdf-2-B2M; mmc2.pdf-36-B2M
Genes (19): CD28, TRA, PRF1, FYB1, KIR3DL3, PCM1, CTLA4, ITM2A, TNFSF10, CD2, PTGS1, HPGDS, ASF1A, SELP, ATF7IP, CD274, ADCYAP1, CD70, FOXJ1

Column: mmc1.pdf-2-TAP1; mmc2.pdf-36-TAP1
Genes (19): CD226, ATF2, CALB2, LRBA, CD27, RSAD2, UBE2L3, ATM, AHR, HNRNPH1, GTF3C1, KIR3DS1, CD274, TNFSF14, LPCAT4, KIT, PCNX1, SCG2, VSIR

Column: mmc1.pdf-2-Unnamed_0; mmc2.pdf-36-Unnamed_0
Genes (15): CASP8, BATF, GZMB, IFIT1, NAP1L4, LGALS9, CEACAM8, SIGLEC6, YME1L1, TNFSF14, INPP4B, SPON2, CD40, MADD, CD160

Column: mmc1.pdf-2-Unnamed_1; mmc2.pdf-36-Unnamed_1
Genes (16): NUP107, CDC14A, BTLA, PMEPA1, MARCHF6, IFIT3, KLF12, CMA1, PHC3, TNFSF9, NECTIN3, BORA, CD40LG, MAOB, IL21R, SLC18A2

Column: mmc1.pdf-2-Unnamed_2; mmc2.pdf-36-Unnamed_2
Genes (13): CPA3, IFIT2, TNFSF4, CEP68, PHF10, VSIR, MLPH, SLC24A3, TNFRSF9, CD28, KIR2DL3, POLR2J2, MPPED1

Column: mmc1.pdf-2-Unnamed_3; mmc2.pdf-36-Unnamed_3
Genes (14): PSPC1, LAIR1, MAP3K1, IRF7, MUC3B, TAL1, PPP2R5C, MPO, TNFSF15, IFT38, KIR2DS1, DDX50, CTSG, TNFRSF4

Column: mmc1.pdf-2-Unnamed_4; mmc2.pdf-36-Unnamed_4
Genes (14): REPS1, RPA1, TNFRSF25, HAVCR2, CREBZF, FAM111A, ELANE, TNFSF18, KMT2A, DDX4, KIR2DS2, TPSAB1, MS4A2, TRAPPC9

Column: mmc1.pdf-2-Unnamed_5; mmc2.pdf-36-Unnamed_5
Genes (13): PLA2G6, GATA2, FRYL, KIR2DS5, TPSB2, CD244, SEC24C, TNFRSF18, TNFSF8, NR0B1, RPP38, CYLD, MX2

Column: mmc1.pdf-2-Unnamed_6; mmc2.pdf-36-Unnamed_6
Genes (12): GOLGA8A, PPM1H, TIGIT, DOCK9, SLC25A12, RRAD, VWA5A, TNFRSF8, HDC, ISG20, KIR3DL1, SLAMF1

Column: mmc1.pdf-3-SLC7A6; mmc2.pdf-37-SLC7A6
Genes (16): PTPN13, APBA2, CCL13, ABCG2, KCNK5, MPL, CTNS, NKG7, ACP5, NUDT9, CCL1, TSHR, VASH1, B3GAT1, AKT3, IL10RB

Column: mmc1.pdf-3-SNRPN; mmc2.pdf-37-SNRPN
Genes (14): CXCR5, ELAPOR1, AQP9, BLVRB, ZNF764, RORA, PDXK, KLRF1, F13A1, FABP1, TBC1D5, PVALB, APOL3, EBI3

Column: mmc1.pdf-3-ST3GAL1; mmc2.pdf-37-ST3GAL1
Genes (14): IDO1, SH3TC1, LGALS1, CTSW, BTN3A2, FABP5, PPARG, CARD9, FABP4, CCR2, MAF, TBCD, LDLRAD4, RUNX3

Column: mmc1.pdf-3-STX16; mmc2.pdf-37-STX16
Genes (14): CD1A, DUSP2, CDK5R1, FADD, FZD2, MAGEH1, MAPK7, DDX17, LAMP3, PREP, SIRPG, C1orf54, SIGIRR, TRA

Column: mmc1.pdf-3-TIMM8A; mmc2.pdf-37-TIMM8A
Genes (13): MRTFB, GNLY, SLC7A10, CHGB, KLHL7, GSTT1, OAS3, RAP1GAP, EWSR1, MFAP3L, CD1B, CARD8, EZR

Column: mmc1.pdf-3-TRAF3IP3; mmc2.pdf-37-TRAF3IP3
Genes (12): CD1C, CCL18, CHI3L2, FLI1, GZMA, KRT80, GUCA1A, ZBTB16, SMAD1, MINPP1, SLC26A6, MYO6

Column: mmc1.pdf-3-TXK; mmc2.pdf-37-TXK
Genes (11): SLC7A8, GDPD5, LAMC1, CD1E, RPS24, CD209, CXCL13, HS3ST2, MYO7A, GZMH, ST8SIA1

Column: mmc1.pdf-3-TXLNG; mmc2.pdf-37-TXLNG
Genes (11): STK39, LTK, RPS7, LCORL, SYT17, PASK, CD33, LMAN2L, KLRB1, HEY1, CH25H

Column: mmc1.pdf-3-USP9Y; mmc2.pdf-37-USP9Y
Genes (11): CD36, H4C12, KLRD1, CLEC10A, PDCD1, TACSTD2, MEFV, MMP12, RPS9, THADA, LMNB1

Column: mmc1.pdf-3-Unnamed_1; mmc2.pdf-37-Unnamed_1
Genes (10): ICA1, MS4A6A, TOX, DBNL, CDK5, CSF1R, POMT1, KLRF1, NFATC4, DCSTAMP
